Gene lists read by software from the paper's tables and supplementary files (Rummagene). Names were converted to human gene symbols, whatever the organism studied; row order is not kept.

Genes (24): ACAP2, CFAP58, CSF3, CSNK1G1, DNAH9, DSPP, EEF1AKMT2, ELF3, FARS2, GZMH, NF1, PLXNB3, PRMT8, RAB1A, RNF133, SACK1C, SNRPD2, TAB3, TARBP1, TNFSF13B, TP53, VIPR2, ZFHX3, ZNF417
Column: 1471-2407-13-146.nxml--Gene_name
Caption: The CNV landscapes in our samples are associated with known ovarian cancer mutations (Tables **2**)  Sanger sequencing confirmed somatic mutations with increased frequencies in tumor samplesCCDC147CSF3CSNK1G1DNAH9DSPPFAM83CFARS2GZMHMETTL10PLXNB3PRMT8RAB1ARNF133TAB3TARBP1TP53VIPR2ZFHX3ZNF417NF1SNRPD2ACAP2ELF3TNFSF13B

Paper: PMC3614563
